Gene lists read by software from the paper's tables and supplementary files (Rummagene). Names were converted to human gene symbols, whatever the organism studied; row order is not kept.

Genes (5): ITGA6, THY1, CD34, CD38, CD19
Column: 41588_2025_2234_MOESM4_ESM.xlsx-Table8_-_HSPC_sort_panel-Supplementary_table_8_HSPC_sort_panel

Genes (21): BCOR, SF3B1, DNMT3A, KRAS, PTPN11, GNB1, SRSF2, CTCF, IDH2, ATM, TET2, JAK2, U2AF1, ASXL1, BRCC3, PPM1D, CBL, CHEK2, TP53, BCORL1, IDH1
Column: 41588_2025_2234_MOESM4_ESM.xlsx-Table9_-_Gene_list-Supplementary_table_9_List_of_genes_used_to_annotate_pathogenic_variants_on_phylogenies

Genes (8): CCR7, CD19, CD34, CD27, CD14, CD4, CD38, NCAM1
Column: 41588_2025_2234_MOESM4_ESM.xlsx-Table11_-_Mature_sort_-_normal-Supplementary_table_11_Mature_cell_sort_panel_-_normal_unexposed_individuals

Paper: PMC12283364
